Paper: PMC11293361
Source: Rummagene, which extracts columns of genes from supplementary tables. Genes are given as human symbols even where the study used another organism, and not in the table's order.

Column: mmc10.xlsx-Sheet1-Unnamed_1
Genes (1151): A1CF, A2M, ABAT, ABCA13, ABCA3, ABCB10, ABCB8, ABCG2, ABHD17C, ABI3BP, ACTN2, ADAM19, ADAMTS12, ADAMTS14, ADAMTS4, ADAMTSL2, ADGRD1, ADGRG4, ADGRG6, ADGRL4, ADNP, ADNP2, ADSS2, AHNAK2, AHR, AHRR, AJUBA, AK2, AKAP3, AKNA, AKT3, ALCAM, ALDH1A2, ALG12, ALOX5, ALOX5AP, ALPK2, ALS2, AMDHD2, AMER3, AMOT, ANGPT1, ANGPT4, ANGPTL2, ANHX, ANK2, ANK3, ANKRD34B, ANKRD36, ANO3, ANO6, ANXA2, AP2M1, APC, APELA, APOC4, AQP8, ARAP1, ARFRP1, ARHGAP23, ARHGAP29, ARHGEF12, ARHGEF9, ARID1A, ARL10, ARL5B, ARL5C, ARX, ASB10, ASB12, ASB15, ASB2, ASH1L, ASPM, ASTN1, ASTN2, ATAD5, ATM, ATP2A3, ATP4A, ATP5MK, ATP6V1B2, ATP6V1C1, ATP6V1D, ATP8A1, ATPAF2, ATXN3L, AVPR1B, B4GALNT4, BACE2, BACH1, BAG6, BARD1, BBS9, BCAT2, BCL11B, BEST1, BEST3, BEX2, BHMT2, BMP7, BMPER, BMX, BOC, BOK, BPIFB2, BPIFB4, BPIFB6, BPNT1, BPTF, BRD9, BZW1, C10orf90, C16orf86, C1QA, C20orf202, C3orf22, C3orf38, C5, C7, C9, CACNA1B, CACNA1D, CACNA1G, CACNA1H, CACNA1S, CACNA2D1, CACNG4, CALCR, CAMK4, CAPZA3, CARS1, CASC3, CATSPERB, CATSPERG, CCDC172, CCDC178, CCDC180, CCDC24, CCDC88B, CCDC93, CCN5, CCND3, CCNE1, CCNI2, CCT6A, CD109, CD163L1, CD1A, CD1B, CD248, CD5L, CD6, CDC25A, CDC40, CDCA2, CDH1, CDH10, CDH2, CDH4, CDH9, CDHR2, CDK20, CDK4, CDX4, CEL, CELSR2, CENPF, CEP112, CEP128, CEP135, CEP192, CETN1, CFAP100, CFAP47, CFAP90, CHD5, CHKB, CHL1, CHML, CHMP1A, CHRNB4, CIMAP1B, CIMIP5, CIT, CLCA2, CLCN4, CLEC14A, CLIP1, CLNS1A, CNBD2, CNGA4, CNOT12, CNP, CNPY1, CNTN4, CNTNAP2, COG3, COL11A2, COL20A1, COL21A1, COL22A1, COL25A1, COL27A1, COL5A2, COL6A1, COPA, COQ8B, CORO7-PAM16, CPEB4, CPLX2, CPSF1, CPSF2, CPXM2, CRACD, CRB1, CRCT1, CS, CSF3R, CSMD3, CTNNB1, CTNND2, CUL3, CUX1, CXCL13, CXCR2, CYB5R3, CYFIP1, CYP27B1, CYP2C19, CYP2C9, CYP2W1, CYP4F11, CYP8B1, CYTL1, DAAM1, DAB2, DCAF1, DCAF11, DCAF12L1, DCAF13, DCAF8L2, DCBLD2, DCC, DDX10, DDX18, DENND5A, DERA, DGKH, DGKK, DHX34, DHX36, DHX38, DHX57, DHX58, DHX9, DIAPH2, DLL1, DMWD, DMXL1, DNAH11, DNAH9, DNAJC1, DNAJC6, DNASE2, DNHD1, DNM1, DOCK10, DOCK7, DOCK8, DPP10, DRP2, DSG4, DST, DTX3L, DUOXA1, DUS2, DUSP14, DUSP8, EDN3, EEFSEC, EFNA1, EGFR, EGR4, EHMT1, EIF1AX, ELMO1, ELN, ELOB, EMC2, EMX2, ENTREP2, EP400, EPB41L4B, EPHB3, EPM2AIP1, EPS8L3, EPSTI1, ERICH3, ESM1, ESRP2, ESX1, EXOC6B, EXTL1, F8, FAAH, FABP1, FADS1, FAM131A, FAM135B, FAM13C, FAM170B, FAM47B, FAM47C, FANCM, FAT4, FBH1, FBN2, FBXL7, FBXO42, FBXW7, FCMR, FCRL6, FERD3L, FERMT1, FEZF1, FFAR1, FIGN, FILIP1L, FIRRM, FLG, FLT3LG, FMN2, FNDC1, FNDC7, FNIP1, FOXA1, FOXN1, FOXN3, FOXO3, FRK, FSIP2, FTSJ3, FXR1, FXYD1, FZD2, GAB1, GABRA4, GABRA6, GABRD, GABRG1, GABRR1, GAD2, GAPDH, GAPDHS, GART, GATA2, GBP4, GC, GDAP1, GDF10, GDI2, GEMIN7, GFRA1, GIT1, GJA1, GJC1, GLB1L3, GLCCI1, GLI2, GNE, GOLGA3, GOLGB1, GOLIM4, GOLPH3, GPC5, GPHN, GPI, GPR12, GPR137C, GPR35, GPR45, GPRIN3, GRAMD1A, GRIA1, GRID2, GRID2IP, GRIN2A, GRIN2B, GRIN3A, GRK3, GRK5, GRM4, GRM6, GRM7, GSPT1, GUCA2B, GUCY1A2, GUCY2D, GUSB, H1-4, HAND2, HAUS7, HAUS8, HBP1, HCN1, HCN3, HDAC10, HDAC9, HECW1, HERC1, HERC2, HEXD, HIBCH, HJURP, HLF, HM13, HMCN1, HMGCLL1, HOXB5, HOXD8, HPGD, HPS6, HS3ST4, HS6ST2, HSD11B1, HSD17B2, HSF2BP, HSPG2, HTR3A, HTR5A, HUS1, HUWE1, ICAM1, ICE1, IER5L, IFI16, IFNA17, IFNA4, IFRD1, IFT140, IGF2R, IGFN1, IKBKB, IKZF1, IL1RAPL1, IL1RAPL2, IL27RA, IMP3, ING3, INPP5B, INPP5E, INSYN2B, INTS1, IP6K2, IRF2BP2, IRS1, ISL1, ISOC2, ITGAL, ITGAM, ITGAX, ITGB2, ITIH4, ITSN2, JADE2, JAG2, JAK1, JHY, JPH3, KANK4, KAT6A, KBTBD12, KCNA4, KCNC2, KCND2, KCNH1, KCNH5, KCNH7, KCNH8, KCNK18, KCNK2, KCNK5, KCNK9, KCNQ2, KCNQ5, KCNS2, KCNU1, KCTD20, KDM5C, KHNYN, KIAA1210, KIAA1586, KIAA1614, KIF15, KIF19, KIRREL1, KIRREL3, KLHL1, KLHL17, KLHL36, KLK4, KNCN, KNDC1, KRCC1, KRT14, KRT38, KRT5, KRT6C, KRT71, KRT8, KRT82, KRTAP1-1, KRTAP4-6, KRTAP5-3, L3MBTL1, LAMB4, LAMC3, LARP4B, LAX1, LCE1D, LCE2C, LCN1, LGALS3, LGI4, LHX6, LIG3, LILRA1, LINGO2, LMAN1L, LMOD2, LPIN1, LRP1, LRP1B, LRP2, LRPPRC, LRRC23, LRRC46, LRRC8B, LRRN2, LRRN3, LTBR, LTF, LTN1, LY75-CD302, LYPD2, MACC1, MAEL, MAG, MAGEA4, MALT1, MAN1B1, MAP3K10, MAP3K20, MAP4K5, MAPK15, MAPK4, MAPKAPK2, MAPT, MARCHF4, MARCHF7, MASP2, MBD1, MCC, MCL1, MCM8, MCOLN3, MDGA2, MDH1, MDM2, MECOM, MED12, MED29, MEDAG, MELTF, MEOX2, METTL14, METTL21C, MEX3D, MFRP, MFSD12, MGA, MGAM2, MIA3, MICAL2, MICAL3, MIS18BP1, MKI67, MLXIPL, MMEL1, MMP16, MMP26, MMP3, MMP9, MMRN1, MPPED2, MRGPRX3, MRPL2, MRPL39, MRPS6, MRTO4, MSH6, MTMR12, MTNR1B, MTRF1L, MUC13, MUC16, MUC17, MUC3A, MUC4, MUC6, MYH2, MYH6, MYH7, MYLIP, MYO10, MYO7B, MYOM2, MYT1, MZT2B, NAA11, NAALAD2, NACC2, NALCN, NAV2, NBPF10, NBR1, NCAM2, NCKAP5, NCOR2, NDUFS7, NDUFS8, NEB, NECAB1, NECTIN3, NEK2, NFKBIA, NHERF1, NKX2-1, NKX6-1, NLRC3, NLRP6, NNMT, NOTCH1, NOTCH4, NOX5, NPAP1, NPR3, NPY2R, NR3C2, NRCAM, NRXN1, NRXN2, NTNG1, NTRK1, NUCKS1, NUMA1, NUMB, NUP160, NUP188, NUP210, NUP35, NUP93, NWD1, NXPH1, NYX, OAZ1, OBSL1, OCIAD1, OGA, OGDHL, OLIG2, OR10A4, OR11H12, OR11H2, OR2AG2, OR2C1, OR2L3, OR2L8, OR2M2, OR2M7, OR2T3, OR4A15, OR4C12, OR4K14, OR4L1, OR4M2, OR51E2, OR52A5, OR52R1, OR5AS1, OR5M10, OR5T2, OR7D4, OR8H2, OR8I2, OR8U1, OR9A4, ORC1, ORC5, OS9, OSBPL5, OTOG, OTUD6A, P2RY10, P2RY12, P3H2, PABPC5, PADI6, PAM, PAMR1, PAPPA2, PARP10, PARP8, PARP9, PAX3, PCDH10, PCDH11X, PCDH11Y, PCDH15, PCDH18, PCDH20, PCDHB14, PCDHB16, PCDHB2, PCDHB7, PCDHB8, PDE11A, PDE1A, PDE3A, PDE4D, PDE6B, PDGFRA, PDHA2, PDIA6, PDIK1L, PDLIM1, PDLIM3, PEAK1, PER2, PFKFB1, PGM2L1, PHF24, PHF3, PHKB, PHLDB2, PHYHD1, PIAS1, PIEZO2, PIK3CA, PIK3CB, PIP4K2B, PIPOX, PITRM1, PIWIL3, PIWIL4, PKD1, PKD1L1, PKD1L2, PKD1L3, PKN2, PLCE1, PLEKHG1, PLIN4, PLK2, PLS1, PLXNB1, PLXNB2, PLXNB3, PNLIPRP1, POC5, POF1B, POLD3, POLN, POLR1B, POMGNT1, POT1, POTEC, PPAT, PPDPF, PPP1R14C, PPP1R21, PPP1R9B, PPP2R2B, PPP4R3A, PPRC1, PRAM1, PRDM1, PRDM13, PRDM8, PRDM9, PRG4, PRKAA2, PRPF6, PRR12, PRRC2A, PRRC2C, PRUNE2, PSG1, PSME4, PSPN, PTGDS, PTGER3, PTH2R, PTPN12, PTPN13, PTPN21, PTPN7, PTPRK, PTPRR, PTPRT, PTPRZ1, PUS3, PWWP2A, PWWP2B, PXDNL, PYHIN1, PZP, R3HCC1L, R3HDML, RAB11FIP1, RAB4B, RABEP2, RAD1, RADX, RALGAPA1, RAP1B, RASA2, RB1, RBM10, RBM12, RC3H1, REEP1, REN, RERE, RGS11, RGS12, RGS2, RHBDD3, RHBDL3, RHPN1, RIC3, RIMBP2, RIMS1, RIPK4, RLIM, RNF144B, RNF170, RNF19A, RNF213, ROBO2, ROBO3, ROR1, ROS1, RP1L1, RPL9, RPS26, RPS27, RTL1, RWDD2A, RYR2, RYR3, SAGE1, SAMD9, SANBR, SATL1, SBF2, SCEL, SCIN, SCN11A, SCN3B, SCN4A, SCRN2, SDK1, SDK2, SEC23B, SEL1L2, SELP, SEMA3D, SEMA5A, SEMA5B, SERPINA6, SERPINF2, SETBP1, SFI1, SFTPB, SGIP1, SGO2, SH3BP4, SH3GL1, SH3RF1, SHD, SHISA7, SIGLEC10, SIGLEC6, SKIC3, SKIL, SLC12A7, SLC17A6, SLC18A2, SLC22A23, SLC22A4, SLC22A6, SLC25A14, SLC25A44, SLC27A6, SLC2A11, SLC30A10, SLC30A8, SLC34A2, SLC35B3, SLC35D1, SLC36A2, SLC39A12, SLC40A1, SLC43A1, SLC5A12, SLC5A8, SLC6A5, SLC7A9, SLC8A2, SLC9B2, SLCO1B1, SLCO5A1, SLIT3, SLITRK2, SLITRK3, SLX4, SMARCE1, SMC3, SMCHD1, SMG1, SMIM9, SNAP91, SNAPC4, SNRPB2, SNX1, SOBP, SORCS1, SOX5, SP140, SP2, SPATA24, SPATA31A3, SPATA31D1, SPATA31H1, SPATC1, SPATC1L, SPHKAP, SPTAN1, SPTBN4, SPTY2D1, SRFBP1, SRPK2, SRPRA, SRRM1, SSBP4, STAB2, STAC, STARD13, STC2, STK26, STK32C, STK33, STRA8, STRIP2, STX3, SV2C, SVEP1, SYAP1, SYNE1, SYNE2, SYNRG, SYT14, SYT16, SYTL5, TAAR5, TACC2, TAF1L, TAF5L, TANC1, TAS1R1, TAS1R2, TBC1D1, TBC1D22A, TBL1X, TCAIM, TCERG1L, TCHHL1, TCTN1, TECTA, TECTB, TEKT4, TENM1, TENM4, TENT5C, TERT, TET3, TEX15, TEX2, TG, TGM1, THBS2, TLL1, TLN2, TMC1, TMEM132C, TMEM132E, TMEM145, TMEM190, TMEM207, TMEM213, TMEM225, TMEM45B, TMEM52B, TMPRSS7, TMT1B, TNFRSF10D, TNFRSF18, TNIK, TNK1, TNN, TNS1, TOGARAM1, TOM1, TP53, TPO, TPP2, TPRA1, TPSD1, TPTE, TRAFD1, TRANK1, TRDN, TRHDE, TRIM2, TRIM50, TRIP12, TRMT5, TRPA1, TRPM6, TRPV4, TRRAP, TSHZ3, TSPOAP1, TTLL1, TTN, TUBA3C, TUBB2A, TUT4, UBA3, UBE3A, UBR1, UBR2, UIMC1, UMODL1, UNC13A, UNC79, UPF1, USF3, USH2A, USP2, USP24, USP27X, USP29, USP34, USP6NL, UVRAG, VAV1, VCAN, VIPR2, VPREB1, VPS11, VPS13D, VPS16, VWA5B2, VWA7, VWC2L, VWCE, VWF, WASHC4, WDFY3, WDFY4, WDHD1, WDPCP, WDR44, WDR89, WHRN, XIRP2, XPR1, XYLB, XYLT1, YIF1B, YTHDF1, ZAN, ZBTB39, ZBTB4, ZBTB41, ZC3H13, ZCCHC18, ZCCHC24, ZDHHC5, ZEB2, ZFAND3, ZFAT, ZFHX3, ZFPM1, ZFR, ZFR2, ZKSCAN4, ZKSCAN8, ZNF100, ZNF106, ZNF124, ZNF142, ZNF155, ZNF205, ZNF227, ZNF251, ZNF264, ZNF268, ZNF3, ZNF30, ZNF316, ZNF383, ZNF423, ZNF467, ZNF518A, ZNF536, ZNF550, ZNF565, ZNF57, ZNF571, ZNF584, ZNF586, ZNF607, ZNF608, ZNF619, ZNF648, ZNF660, ZNF679, ZNF704, ZNF746, ZNF782, ZNF783, ZNF804A, ZNF804B, ZNF831, ZNF865, ZNF93, ZP3

Column: mmc11.xlsx-Sheet1-Unnamed_1
Genes (509): AADAC, ACACA, ACACB, ACSM5, ADAM19, ADAM7, ADAMTS4, ADAMTSL2, ADCY1, ADGRL1, ADGRL4, ADNP, AFAP1L2, AGAP1, AGAP2, AIFM1, AIRE, AKT3, ALDH1A2, AMOT, ANK3, ANKRD34B, ANO3, ANO6, ANXA2, AOAH, AP2M1, AP4S1, APC, APOB, ARHGEF16, ARHGEF33, ARSF, ASPM, ASTN1, ATM, ATP10D, ATP5MK, ATP6V1B2, AVPR1B, BACH1, BCAT2, BCL11B, BEST3, BHMT2, BMP5, BOD1, BPIFB2, BPIFB6, BPNT1, BRD9, C10orf90, C2CD2L, C9, CACNA1I, CADM2, CALB1, CAPN2, CAPN5, CARS1, CASK, CCDC88B, CD1B, CD1C, CD5L, CDC42BPA, CDC42BPG, CDH10, CDH9, CDHR2, CDHR5, CDK20, CDK4, CELF2, CEMIP2, CEND1, CEP135, CEP295, CEP68, CHID1, CHML, CHMP1A, CHRNB4, CLCA2, CNBD2, CNOT12, COL11A1, COL19A1, COL25A1, COL5A2, COPA, CPA3, CPA4, CPLX2, CPNE5, CRACD, CSMD2, CSMD3, CTNND2, CTTNBP2, CUL3, CUX1, CYP7A1, CYP7B1, DAAM1, DBX2, DCAF11, DCAF8L1, DCAF8L2, DCBLD2, DENND5A, DERA, DGKK, DHX9, DIP2C, DLGAP4, DMRTA2, DMWD, DNAAF10, DNAH10, DNAH11, DNAJC18, DNAJC25, DNAJC6, DOCK2, DOCK4, DPPA4, DRC11, DRP2, DSG4, DUS2, DYTN, DZIP3, EFCAB12, EFNA1, EFR3B, EGFR, EIF4A1, ELMO1, EMC2, EML6, EMX2, ENPP1, EPHB1, EPS8L3, ERVFRD-1, ESRP1, EXD2, F13A1, FAM107A, FAM13B, FAM13C, FAM184B, FAM20A, FAM47B, FAM47C, FANCM, FBXL20, FERD3L, FIRRM, FNBP4, FOXA1, FOXO3, GABRD, GABRG1, GADD45A, GART, GAS2L3, GDAP1, GDI2, GEMIN7, GFRA3, GIMAP4, GJA1, GJB5, GLRA1, GNE, GPHN, GPR12, GPR141, GRAMD1A, GRIA1, GRID2IP, GRM6, GRM7, HCN1, HEATR1, HERC1, HIVEP1, HLF, HS3ST5, HS6ST2, HSD11B1, HSD3B7, HSF2BP, HTR5A, HYLS1, IFI16, IFNA17, IGF2R, IGSF10, IKBKB, IL27RA, IMP3, INTS1, IRF2BP2, ISL1, ITGAM, JAKMIP1, JHY, KCNA4, KCNH1, KCNH4, KCNK12, KCNK2, KDM5C, KIAA1614, KIF15, KIF1A, KIF1C, KIF2B, KIRREL3, KLHL31, KRCC1, KRT16, KRT6C, KRT82, KRTAP12-2, KRTAP13-1, KRTAP4-6, LANCL2, LARGE2, LBP, LCE1D, LCE3D, LGALS1, LGI4, LGR5, LHX5, LHX6, LILRA1, LMAN1L, LPIN1, LRP1, LRP2, LRRC8B, LRRD1, LRRN2, MAPKAPK2, MCOLN3, MDGA2, MDM2, MED25, MED29, MEI1, MEOX2, MFSD12, MGAM2, MICAL3, MKI67, MKNK1, MKS1, MMEL1, MMP19, MMP26, MRPS6, MRTO4, MTMR4, MTR, MUC12, MUC16, MUC17, MUC3A, MUC4, MVP, MYEF2, MYH1, MYH2, MYO7B, N4BP2, NAA11, NANOS2, NBPF10, NCAPD3, NCOA6, NDRG2, NDST1, NECAB2, NEK2, NFKBIA, NKX2-1, NKX6-1, NLGN1, NNMT, NOL12, NOS1, NOS2, NOTCH4, NOX5, NPAP1, NPAT, NRROS, NRXN2, NTNG1, NUMB, NUP35, NUP93, NWD1, OCIAD1, OGA, OLIG2, OR10G8, OR2C1, OR2M2, OR4K14, OR5B2, OSBPL7, OTOG, OTUD6A, P2RY10, P2RY12, P2RY13, PACC1, PAK6, PALB2, PAPPA2, PARP1, PAX3, PCCB, PCDH11Y, PCDH20, PCDHB16, PCDHB8, PCDHB9, PDE6B, PDLIM1, PEAK1, PEX19, PHYHD1, PIP4K2B, PIWIL3, PIWIL4, PKN2, PLBD2, PLCD3, PLIN4, PNMA8A, POF1B, POLR1B, POMGNT1, POU6F2, PPFIBP1, PPP1R9B, PPP4R3A, PREX1, PREX2, PRG4, PRR12, PRR23D2, PRRC2C, PRUNE2, PSG1, PTH2R, PTK7, PTPN1, PTPN13, PTPN21, PTPRN2, PUS3, PWWP2A, PXDNL, RAB4B, RADX, RALGAPB, RANBP3L, RBBP7, RBM10, RBM12, RBM19, RCN3, REV1, RGL1, RP1L1, RPL9, RPS6KC1, RTL1, RYR2, S100A4, SAGE1, SAMD3, SAMD9L, SANBR, SATL1, SBF2, SBNO1, SBNO2, SCN11A, SCN3B, SEL1L2, SELENOP, SERPINA5, SERPINA6, SETBP1, SETDB1, SHD, SHISAL2B, SKAP2, SKIC3, SLC12A1, SLC12A2, SLC17A6, SLC22A6, SLC25A44, SLC2A10, SLC35F5, SLC36A2, SLC38A10, SLC5A8, SLC9A9, SLITRK3, SMG1, SMO, SMURF1, SNX31, SOX8, SP140, SPATA17, SPMIP8, SPRR1B, SPTBN4, SRPRA, STIMATE-MUSTN1, STRA8, SULF2, SULT6B1, SUPT5H, SV2C, SYAP1, SYT16, TAF1, TAS1R2, TBCD, TCTN1, TEF, TEKT4, TENM1, TGM1, TLL1, TM9SF1, TMEM204, TMEM207, TMEM62, TMT1B, TNFRSF4, TNR, TP53, TPO, TRAFD1, TRANK1, TRIM50, TRPA1, TSPYL5, TTC3, TTN, UBA3, UBR4, UNC80, UPK1A, USF3, USP20, USP27X, USP29, USP33, UVRAG, VAV1, VCAN, VPS11, VPS13D, VPS33B, VWC2L, VWF, WDR33, WDR89, WNK3, WWC2, WWC3, XIRP2, ZAN, ZC3H13, ZCCHC18, ZFHX4, ZFYVE26, ZKSCAN8, ZNF100, ZNF138, ZNF155, ZNF280A, ZNF30, ZNF316, ZNF493, ZNF514, ZNF584, ZNF586, ZNF619, ZNF665, ZNF71, ZNF804A, ZNF804B, ZNF831

Column: mmc12.xlsx-Sheet1-Unnamed_5
Genes (512): ABAT, ABCA13, ABCA3, ACSM5, ADAMTS4, ADAMTSL2, ADCK5, ADCY2, ADGRD1, ADGRG4, ADNP2, AFAP1L2, AHR, AIFM1, AK2, AKNA, AKT3, ALDH1A2, ALG12, ALG3, ALS2, ANK2, AP2M1, APC, APOC2, ARAP1, ARHGAP36, ARHGEF16, ARHGEF9, ARL5C, ARSF, ATG9B, ATP6V0A4, ATPAF2, B4GALT2, BAG6, BARD1, BCAS2, BCL11B, BMP5, BMPER, BMX, BOK, BRD9, C10orf90, C1QA, C20orf202, C2CD2L, C5, C7, C9, CACNA1I, CACNA1S, CACNA2D1, CACNG4, CADM2, CADM3, CALML4, CAMK2G, CAPN5, CARS1, CASC3, CATSPERG, CCDC152, CCDC180, CCDC93, CD1A, CD248, CD6, CDC42BPA, CDC42BPG, CDCA2, CDH1, CDH10, CDH9, CDHR2, CDK20, CELF2, CELSR2, CEMIP2, CEND1, CEP112, CEP128, CEP135, CEP192, CFAP100, CHID1, CIMIP5, CLCN2, CLCN4, CLEC14A, CLIP1, CNGA4, CNOT12, CNPY1, CNTN4, COL11A2, COL20A1, COL21A1, COL25A1, COPA, CPA4, CPNE1, CPNE5, CPSF2, CSF3R, CSMD3, CTNNB1, CTNND2, CXCL13, CYB5R3, CYBC1, CYP7A1, CYP7B1, DCAF1, DCAF11, DCAF8L1, DCAF8L2, DCBLD2, DERA, DGKH, DGKK, DHX38, DHX57, DHX58, DIAPH2, DIP2C, DLGAP4, DMPK, DMRTA2, DNAH10, DNAH11, DNAJC1, DNAJC6, DNM1, DOCK10, DOCK8, DRP2, DUOXA1, DUS2, EDC4, EEFSEC, EFCAB12, EFNA1, EFR3B, EGFR, ELOB, EMC2, EP400, EPB41L4B, EPHB1, EPM2AIP1, EPS8L3, EPX, ERICH3, ESM1, ESRP1, EXD2, F8, FAAH, FABP1, FAM13C, FBXL7, FBXO42, FBXW7, FLT3LG, FNBP4, FXYD1, GABRA4, GABRA6, GAD2, GADD45A, GALM, GATA2, GDAP1, GFRA1, GFRA3, GIMAP4, GIT1, GJC1, GNE, GOLIM4, GPC5, GPHN, GPR35, GPSM3, GRAMD1A, GRAMD2B, GRIA1, GRIN2B, GRK3, GRK5, GRM6, GUCA2B, GUCY2D, HAUS7, HCN1, HDAC10, HDAC9, HERC1, HIVEP1, HLF, HM13, HS3ST5, HS6ST2, HSD11B1, HSD17B2, HSD3B7, HSPG2, HTR3A, HTR5A, ICAM1, ICE1, IER5L, IFT140, IKBKB, IL1RAPL1, IMMP2L, IMP3, INPP5B, IRS1, ISL1, ISOC2, ITGA7, ITGAL, ITGAM, ITGAX, ITGB2, ITPA, JAK1, JAKMIP1, KAT6A, KCNA4, KCNH1, KCNH4, KCNH5, KCNH6, KCNK18, KCNK2, KCNK5, KCNQ5, KCTD20, KDM5C, KIAA1614, KIF2B, KIRREL1, KLHL36, KRTAP12-2, KRTAP21-2, L3MBTL1, LAMC3, LBP, LCNL1, LGI4, LHX5, LHX6, LINGO2, LMAN1L, LRP1, LRP2, LRRC23, LRRC46, LTF, MACC1, MAG, MAN1B1, MAPK4, MASP2, MAST3, MCM8, MCOLN3, MDGA2, MED12, MED12L, MED25, MED29, MEDAG, MELTF, MEOX2, MFSD12, MICAL2, MICAL3, MKNK1, MMP16, MMP19, MMP3, MMP9, MPND, MTMR4, MTNR1B, MTR, MUC12, MUC16, MUC17, MVP, MYEF2, MYO10, MYOM2, N4BP2, NAA11, NAALAD2, NAT9, NAV2, NBR1, NDUFS7, NECAB2, NECTIN3, NEK2, NLRC3, NOL12, NOX5, NPAT, NPY2R, NRXN2, NSUN5, NTRK1, NUMB, NUP160, NUP188, NUP210, NUP93, NWD1, NYX, OCIAD1, OGA, OR2AG2, OR4K14, OR52N4, OR5M10, OR8H2, OR8U1, ORC1, OSBPL5, OTUD6A, P2RY10, P3H2, PACC1, PALB2, PAMR1, PAPPA2, PARP10, PAX3, PAXIP1, PCCB, PCDH20, PDE6B, PDLIM3, PEAK1, PER2, PEX19, PFKFB1, PGM2L1, PHKB, PIK3CA, PITRM1, PIWIL3, PKD1L1, PLBD2, PLCD4, PLEKHG1, PLXNB2, PLXNB3, POMGNT1, POU6F2, PPARA, PPFIBP1, PPP4R3A, PRAM1, PRG4, PRPF6, PRR12, PTH2R, PTPN12, PTPN13, PTPRN2, PWWP2A, PXDNL, PZP, R3HCC1L, R3HDML, RAB11FIP1, RABEP2, RAD1, RANBP3L, RASA2, RB1, RBBP7, REC8, REV1, RHPN1, RIMS1, RIPK4, RNF170, ROBO2, ROBO3, ROR1, RP1L1, RPL18A, RPS27, SAMD3, SCN11A, SDF4, SEL1L2, SERPINA6, SERPINF2, SETBP1, SFTPB, SGIP1, SGO2, SH3BP4, SHD, SKAP2, SKIC3, SLC12A1, SLC12A7, SLC22A23, SLC23A1, SLC25A14, SLC25A44, SLC2A10, SLC39A12, SLC6A5, SLC9A9, SLITRK3, SLX4, SMC3, SMG1, SMIM9, SMO, SNAP91, SNRNP48, SNX1, SOBP, SORCS1, SPATA31H1, SPATC1L, SPHKAP, SPTBN4, SRPK2, STARD13, STK32C, STRA8, SUPT5H, SVEP1, SYAP1, SYNRG, SYT16, TAAR5, TAF5L, TANC1, TBXT, TCAIM, TENM4, TENT5C, TERT, TLN2, TMC1, TMEM207, TMEM45B, TMEM52B, TNFRSF18, TNIK, TNK1, TP53, TRAFD1, TRMT5, TRPA1, TSHZ3, TUT4, UBE3A, UBR1, UBR2, UNC80, UPF1, USF3, USH2A, USP24, USP27X, USP29, UTRN, VAV1, VCAN, VIPR2, VMO1, VPREB1, VPS13D, VPS33B, WDPCP, WWC3, ZAN, ZBTB39, ZBTB4, ZBTB41, ZC3H13, ZCCHC18, ZFHX2, ZFHX3, ZFR2, ZFYVE26, ZHX1, ZNF106, ZNF205, ZNF268, ZNF280A, ZNF536, ZNF584, ZNF665, ZNF784, ZNF804A, ZNF804B, ZNF831, ZP3
